Paper: PMC13582838
Gene lists read by software from the paper's tables and supplementary files (Rummagene). Names were converted to human gene symbols, whatever the organism studied; row order is not kept.

Column: v1.xml-Table_1-Nearest_gene
Genes (5): UNCX, PAX1, LBX1, BNC2, ADGRG6
